Paper: PMC7772700
Gene lists read by software from the paper's tables and supplementary files (Rummagene). Names were converted to human gene symbols, whatever the organism studied; row order is not kept.

Column: main.nxml--Gene
Caption: were generated using pooled cDNA. The sequences of primers for qPCR are listed in **Table 1**  Primers listGRB10SGK1ULK14EBP1S6K1TORCLIPPKCRHOLIPINβ-actin
Genes (7): GRB10, PRRT2, RHO, RORC, RPS6KB1, SGK1, ULK1
